Source: Rummagene, which extracts columns of genes from supplementary tables. Genes are given as human symbols even where the study used another organism, and not in the table's order.

Genes (979): AASDH, ABCC5, ABHD16A, ABI1, ACER3, ACKR2, ACOX1, ACOX3, ACSF2, ACSL4, ADARB1, ADGRG1, ADSL, AGAP3, AGAP6, AHI1, AIFM2, AKAP1, AKAP13, AKIRIN1, AKT1, ALAS1, ALG1, ALG8, ALG9, ALOX12, ALS2CL, AMPD2, ANAPC11, ANAPC16, ANGEL2, ANKRD13A, ANKRD13C, ANKRD13D, ANKRD33B, ANO10, ANXA11, ANXA2, ANXA8, AP1G2, AP2M1, AP3M1, AP3S1, APBB3, APH1B, APOL1, ARAP1, ARAP3, ARGLU1, ARHGAP12, ARHGAP27, ARHGAP32, ARHGEF7, ARID5A, ARIH2, ARL13B, ARMC10, ARMC8, ARMC9, ARMH3, ARVCF, ASAP1, ASB8, ASCC2, ASPH, ASRGL1, ASXL1, ATG12, ATOX1, ATP11A, ATP5MF, ATP6V0B, ATP8B1, ATR, ATRIP, ATXN2, ATXN2L, AZIN2, B3GALNT2, B4GALT4, BAG1, BAG6, BAZ2B, BBOF1, BBS5, BCAT2, BCL7B, BICD1, BIN1, BIVM, BLOC1S5, BMPR1A, BOK, BPNT1, BRAF, BRD10, BRD8, BRD9, BTBD1, BTBD9, BTF3L4, BTN2A1, BUD23, C2CD3, C5orf34, CACNB3, CALB1, CALM2, CAMK2D, CAMK2G, CAMKMT, CAMTA1, CAPRIN2, CARD8, CARHSP1, CASK, CASZ1, CBFA2T2, CBFA2T3, CBY1, CCAR1, CCDC126, CCDC18, CCDC25, CCDC32, CCDC57, CCDC85A, CCDC88C, CCDC9, CCDC91, CD44, CD46, CD47, CDC14B, CDC16, CDC25A, CDC45, CDK11A, CDK11B, CDK16, CDK5RAP1, CDKAL1, CDKL2, CDKN3, CDS1, CENPE, CEP126, CEP192, CEP250, CEP57L1, CEP63, CFDP1, CHD1L, CHD3, CHFR, CHORDC1, CHRM3, CKLF-CMTM1, CLHC1, CLK1, CLK4, CLN3, CLPB, CLTA, CMC2, CMTM7, CMTR1, CNBD1, CNOT2, CNTNAP3, COA1, COG7, COL17A1, COL4A6, COPB2, COPE, COPZ2, COQ3, COQ6, COX4I2, COX7A2, CPAP, CPNE1, CPTP, CREBZF, CREM, CROCC, CRTC1, CRYBG1, CRYBG2, CTBS, CTDSPL, CTSB, CTSH, CUL9, CYB5R5, CYRIB, DAGLB, DAP3, DBF4, DBF4B, DCAF11, DCLRE1C, DCTD, DDB2, DDHD2, DDR1, DDX31, DDX50, DEMA1, DENND1B, DENND3, DEPDC1, DGKA, DGKD, DGLUCY, DHX8, DICER1, DIMT1, DLGAP5, DMAC2L, DMKN, DMPK, DNAAF2, DNAAF9, DNAH8, DNAJB4, DNAJC19, DNAJC24, DNAJC7, DNASE1, DNM1, DNM1L, DNMT3B, DOCK6, DOLPP1, DPM1, DPP7, DPP8, DPYSL4, DRC4, DSN1, DST, DTNBP1, DTX2, DUS4L, DZIP1, ECHDC1, ECT2, EDEM1, EDEM2, EEA1, EED, EFCAB14, EFEMP1, EGFL7, EHMT2, EIF2AK4, EIF3H, EIF4E2, EIF4G1, EIF6, EIPR1, ELF4, ELK1, ELOVL1, ELP5, ENAH, ENO3, ENOSF1, ENTREP3, EPG5, EPHA2, EPN2, ERCC1, ERGIC2, ERP29, ETNK2, EVA1A, EVI5, EWSR1, EXO5, EXOC7, EYA4, EZH2, F3, FAIM, FAM114A2, FAM13A, FAM13B, FAM169A, FAM193B, FAM204A, FAM76A, FANCD2, FANCI, FANCL, FASTKD1, FBF1, FBH1, FBXL4, FBXO41, FBXW11, FBXW4, FBXW9, FCSK, FGFR2, FIGNL1, FIP1L1, FKBP10, FKTN, FLII, FN1, FOSL1, FOXM1, FRMD8, FTSJ1, FUBP3, FXYD3, FXYD5, GAA, GAPVD1, GAS2L1, GAS6, GATD1, GATD3, GBF1, GCDH, GCNT1, GEMIN2, GFM2, GGCT, GIN1, GINS1, GIT1, GIT2, GK5, GLB1L2, GLMP, GLYCTK, GMPPB, GNPAT, GNPDA1, GOLGB1, GOLT1B, GORAB, GPBP1, GPR108, GPR137, GPS1, GSE1, GTPBP1, GTPBP10, GTPBP8, GUCD1, GUF1, HACE1, HACL1, HAUS4, HBS1L, HEATR6, HELQ, HENMT1, HERC3, HES4, HIVEP3, HM13, HMGA1, HNRNPK, HPS4, HUWE1, HYLS1, IARS1, IDH3A, IDS, IFI16, IFI44, IFIT2, IFNLR1, IFT22, IFT80, IFT81, IFT88, IGF2BP3, IGFLR1, IGSF1, IL15, IL18, IL31RA, IMMP1L, INCENP, INO80E, INSR, INTS11, INTS14, IPO7, IRF3, IRF6, ISOC2, ITGA6, ITGB3BP, ITGB4, ITPRIPL1, ITSN1, ITSN2, IVNS1ABP, KANSL3, KAT7, KBTBD3, KCTD17, KCTD20, KDM4B, KIAA0586, KIAA1191, KIF9, KIFC3, KLF8, KLHL13, KLHL20, KLHL8, KMT5A, KMT5C, KRT7, KXD1, LAMA5, LAMP1, LARP4B, LAS1L, LAT2, LETM2, LETMD1, LIAS, LIN52, LIN9, LLGL2, LMBR1, LOC102724159, LPCAT1, LRCH3, LRRC14, LRRC20, LRRC40, LRRC8B, LRRC8E, LRRFIP2, LRSAM1, LTAP1, LTBR, LUC7L3, MACC1, MAGEA10, MAGEA2B, MAMDC4, MANBA, MANBAL, MANEAL, MAP3K10, MAP3K3, MAPK1IP1L, MAPK9, MAPKAP1, MARCHF7, MARK2, MAVS, MB, MBNL1, MBOAT7, MCM9, MCRS1, MCTP2, MCUR1, MDFI, MDFIC, MED17, MED31, MELK, METTL1, METTL5, MFF, MFSD12, MFSD8, MGAT5, MIB2, MICOS10, MIMS1, MINDY1, MINDY2, MIOS, MIPOL1, MIS18BP1, MKRN2, MLXIP, MMP17, MOGS, MOK, MON2, MORC4, MOV10, MPHOSPH9, MROH6, MRPS25, MRPS28, MSANTD7, MSH5, MSL1, MSMO1, MSR1, MTCH2, MTCP1, MTHFD2L, MTMR10, MTMR6, MTRF1, MTSS2, MVK, MYD88, MYEOV, MYL6, MYO1B, N4BP2L2, NAA16, NAA25, NADK, NAGK, NAP1L1, NAPA, NBPF12, NBPF8, NBR1, NDUFAF6, NEDD4L, NEDD8, NEK1, NEK6, NEK7, NFE2L1, NFIB, NFXL1, NID1, NIN, NIPA1, NLE1, NLRP1, NME7, NMRAL1, NOD1, NOL8, NOMO2, NPHP4, NPIPA6, NPIPA9, NPIPB5, NPRL3, NQO1, NQO2, NR2C1, NRG4, NSD2, NSL1, NSMCE2, NSRP1, NSUN4, NUBP1, NUCB2, NUDT16L1, NUF2, NUFIP1, NUP62, OBSCN, ODF2, OSBPL2, OSBPL6, OSBPL8, OSBPL9, OSER1, OSTF1, PACRGL, PAM, PAN2, PAQR3, PARG, PAX6, PBRM1, PC, PCBP2, PCDHGC3, PCK2, PCM1, PCNT, PCYT2, PDLIM1, PDPR, PEAR1, PECR, PELI3, PET100, PEX3, PGAP2, PGAP3, PGS1, PHC3, PHLDB1, PHPT1, PICALM, PIF1, PIK3C2A, PIK3C2G, PIK3CB, PIP5K1A, PISD, PITPNM2, PKD1, PKD1L1, PKP4, PLAG1, PLBD2, PLEC, PLEK2, PLEKHA7, PLEKHM1, PLEKHM2, PLEKHN1, PMAIP1, PMPCB, PNISR, PNPT1, POLK, POLL, POLR2E, PPFIBP1, PPIA, PPIE, PPP1R12A, PPP1R13B, PPP1R21, PPP3CB, PPP6R3, PRC1, PRKAB1, PRKAR2A, PRMT7, PRMT9, PRORP, PRPSAP2, PRR14L, PRR3, PSMA6, PSMB3, PSME3IP1, PSTPIP2, PTK2, PTPN12, PTPN3, PTPRF, PTPRR, PTPRS, PTS, PUM2, PUS1, PXN, PYROXD2, QDPR, QSOX2, R3HCC1L, R3HDM1, R3HDM2, R3HDM4, RAB11FIP3, RAB28, RAB9A, RABEP2, RABEPK, RABGAP1L, RABL3, RAD51D, RALY, RANBP17, RANGAP1, RARG, RARS2, RBIS, RBM14-RBM4, RBM25, RBM26, RBM39, RBM4, RELL2, REPIN1, RFC5, RGS12, RHOT2, RNF121, RNF170, RNF185, RNF217, RNPEPL1, RO60, ROBO3, RPAIN, RPS19, RPS2, RPS6KL1, RPS9, RPUSD3, RTCA, RTN2, RTN4, RUBCN, RUMY3, RUNX1, SAC3D1, SAMD4B, SANBR, SAT1, SCAF11, SCAMP3, SCLY, SCMH1, SCNN1A, SEC11A, SEC13, SECISBP2, SELENON, SENP6, SETX, SF3B1, SFMBT1, SGO1, SGPL1, SGSH, SGSM2, SH2B1, SH3BP1, SH3BP5L, SH3D19, SH3YL1, SHF, SHMT1, SHMT2, SHOC2, SIRT2, SLC12A9, SLC16A5, SLC22A15, SLC25A19, SLC25A23, SLC25A29, SLC29A1, SLC29A3, SLC35F5, SLC35F6, SLC38A6, SLC38A9, SLC39A4, SLC39A9, SLC3A2, SLC44A3, SLC50A1, SLC66A2, SLC6A9, SLC71A2, SLC7A6, SLC8B1, SLC9A8, SLFN12, SLX4IP, SMC2, SMC5, SMIM7, SMYD3, SNAPIN, SNF8, SNRNP70, SNUPN, SNX14, SNX25, SORBS1, SP140L, SPAG1, SPDL1, SPINDOC, SPNS1, SPOP, SPRED2, SRCAP, SREBF1, SREBF2, SRP9, SRRM1, SRRM2, SRSF3, SRSF7, SS18L1, ST14, ST3GAL3, ST6GALNAC1, ST6GALNAC4, ST7, STAG2, STAMBP, STAP2, STARD3NL, STAT6, STK40, SURF2, SUSD1, SUV39H2, SWAP70, SYCP2L, SYNCRIP, SYNE1, SYTL3, SZT2, TACC2, TADA2A, TAF1C, TAF2, TANGO2, TARBP2, TASOR2, TATDN1, TBC1D5, TCF3, TCF7L2, TCOF1, TCTN1, TDP1, TEAD4, TEX2, TEX261, TFDP1, TFDP2, TFEC, TIAL1, TIMM17B, TIMM8B, TIMM9, TIRAP, TLK2, TM2D1, TM4SF19, TM7SF3, TMC4, TMC6, TMCO6, TMEM131, TMEM139, TMEM144, TMEM14B, TMEM14C, TMEM18, TMEM198, TMEM214, TMEM218, TMEM267, TMEM39A, TMEM44, TMEM50A, TMEM94, TMTC4, TNFRSF12A, TNK2, TOLLIP, TOP6BL, TP53I3, TRA2A, TRA2B, TRAF3IP2, TRAF4, TRAM2, TRIM16, TRIM3, TRIM37, TRIM5, TRMT1, TRMT11, TRMU, TROAP, TRPS1, TSC2, TSG101, TSPAN9, TSPO, TSTD2, TTC13, TTC23, TTC7A, TTC9C, TTPAL, TUBE1, TUFT1, TULP4, TXNL4A, TYW3, U2AF1L4, UBA2, UBA52, UBAP1, UBE2C, UBE3A, UBE3C, UBP1, UBXN2A, UBXN2B, UEVLD, UFD1, UFM1, UHRF2, UMPS, UPF3B, UPK2, USP25, USP28, USP43, USP47, VARS1, VCPKMT, VEZT, VIPAS39, VPS13B, VPS53, VTI1B, WARS1, WBP1, WDR1, WDR18, WDR27, WDR43, WDR6, WDR77, WDR90, WNT5B, WWP2, XPO1, XPO4, XRCC2, YIF1A, YIPF6, YME1L1, YWHAB, ZBTB14, ZBTB21, ZC3H11A, ZC3H7A, ZDHHC7, ZFAND1, ZFHX3, ZFP69B, ZGRF1, ZMIZ1, ZMIZ2, ZMYND11, ZNF134, ZNF148, ZNF17, ZNF213, ZNF30, ZNF33B, ZNF343, ZNF445, ZNF446, ZNF468, ZNF496, ZNF528, ZNF530, ZNF559-ZNF177, ZNF611, ZNF618, ZNF621, ZNF638, ZNF639, ZNF664, ZNF75A, ZNF821, ZNF91, ZNF92, ZNG1F, ZSCAN25, ZSCAN32
Column: can-25-4971_table_s12_suppst12.xlsx-H1806NT-SE_MATS_JC-GeneID

Genes (978): AASDH, ABCC5, ABHD16A, ABI1, ACER3, ACKR2, ACOX1, ACOX3, ACSF2, ACSL4, ADARB1, ADGRG1, ADSL, AGAP3, AGAP6, AHI1, AIFM2, AKAP1, AKAP13, AKIRIN1, AKT1, ALAS1, ALG1, ALG8, ALG9, ALOX12, ALS2CL, AMPD2, ANAPC11, ANAPC16, ANGEL2, ANKRD13A, ANKRD13C, ANKRD13D, ANKRD33B, ANO10, ANXA11, ANXA2, ANXA8, AP1G2, AP2M1, AP3M1, AP3S1, APBB3, APH1B, APOL1, ARAP1, ARAP3, ARGLU1, ARHGAP12, ARHGAP27, ARHGAP32, ARHGEF7, ARID5A, ARIH2, ARL13B, ARMC10, ARMC8, ARMC9, ARMCX5-GPRASP2, ARMH3, ARVCF, ASAP1, ASB8, ASCC2, ASPH, ASRGL1, ASXL1, ATG12, ATOX1, ATP11A, ATP5MF, ATP6V0B, ATP8B1, ATR, ATRIP, ATXN2, ATXN2L, AZIN2, B3GALNT2, B4GALT4, BAG1, BAG6, BAZ2B, BBOF1, BBS5, BCAT2, BCL7B, BICD1, BIN1, BIVM, BLOC1S5, BMPR1A, BOK, BOLA2-SMG1P6, BPNT1, BRAF, BRD10, BRD8, BRD9, BTBD1, BTBD9, BTF3L4, BTN2A1, BUD23, C2CD3, C5orf34, CACNB3, CALB1, CALM2, CAMK2D, CAMK2G, CAMKMT, CAMTA1, CAPRIN2, CARD8, CARHSP1, CASK, CASZ1, CBFA2T2, CBFA2T3, CBY1, CCAR1, CCDC126, CCDC18, CCDC25, CCDC32, CCDC57, CCDC85A, CCDC88C, CCDC9, CCDC91, CD44, CD46, CD47, CDC14B, CDC16, CDC25A, CDC45, CDK11A, CDK11B, CDK16, CDK5RAP1, CDKAL1, CDKL2, CDKN3, CDS1, CENPE, CEP126, CEP192, CEP250, CEP57L1, CEP63, CFDP1, CHD1L, CHD3, CHFR, CHORDC1, CHRM3, CKLF-CMTM1, CLHC1, CLK1, CLK4, CLN3, CLPB, CLTA, CMC2, CMTM7, CMTR1, CNBD1, CNOT2, CNTNAP3, COA1, COG7, COL17A1, COL4A6, COPB2, COPE, COPZ2, COQ3, COQ6, COX4I2, COX7A2, CPAP, CPNE1, CPTP, CREBZF, CREM, CROCC, CRTC1, CRYBG1, CRYBG2, CTBS, CTDSPL, CTSB, CTSH, CUL9, CYB5R5, CYRIB, DAGLB, DAP3, DBF4, DBF4B, DCAF11, DCLRE1C, DCTD, DDB2, DDHD2, DDR1, DDX31, DDX50, DEMA1, DENND1B, DENND3, DEPDC1, DGKA, DGKD, DGLUCY, DHX8, DICER1, DIMT1, DLGAP5, DMAC2L, DMKN, DMPK, DNAAF2, DNAAF9, DNAH8, DNAJB4, DNAJC19, DNAJC24, DNAJC7, DNASE1, DNM1, DNM1L, DNMT3B, DOCK6, DOLPP1, DPM1, DPP7, DPP8, DPYSL4, DRC4, DSN1, DST, DTNBP1, DTX2, DUS4L, DZIP1, ECHDC1, ECT2, EDEM1, EDEM2, EEA1, EED, EFCAB14, EFEMP1, EGFL7, EHMT2, EIF2AK4, EIF3H, EIF4E2, EIF4G1, EIF6, EIPR1, ELF4, ELK1, ELOVL1, ELP5, ENAH, ENO3, ENOSF1, ENTREP3, EPG5, EPHA2, EPN2, ERCC1, ERGIC2, ERP29, ETNK2, EVA1A, EVI5, EWSR1, EXO5, EXOC7, EYA4, EZH2, F3, FAIM, FAM114A2, FAM13A, FAM13B, FAM169A, FAM193B, FAM204A, FAM76A, FANCD2, FANCI, FANCL, FASTKD1, FBF1, FBH1, FBXL4, FBXO41, FBXW11, FBXW4, FBXW9, FCSK, FGFR2, FIGNL1, FIP1L1, FKBP10, FKTN, FLII, FN1, FOSL1, FOXM1, FRMD8, FTSJ1, FUBP3, FXYD3, FXYD5, GAA, GAPVD1, GAS2L1, GAS6, GATD1, GATD3, GBF1, GCDH, GCNT1, GEMIN2, GFM2, GGCT, GIN1, GINS1, GIT1, GIT2, GK5, GLB1L2, GLMP, GLYCTK, GMPPB, GNPAT, GNPDA1, GOLGB1, GOLT1B, GORAB, GPBP1, GPR108, GPR137, GPS1, GSE1, GTPBP1, GTPBP10, GTPBP8, GUCD1, GUF1, HACE1, HACL1, HAUS4, HBS1L, HEATR6, HELQ, HENMT1, HERC3, HES4, HIVEP3, HM13, HMGA1, HNRNPK, HPS4, HSPA14, HUWE1, HYLS1, IARS1, IDH3A, IDS, IFI16, IFI44, IFIT2, IFNLR1, IFT22, IFT80, IFT81, IFT88, IGF2BP3, IGFLR1, IGSF1, IL15, IL18, IL31RA, IMMP1L, INCENP, INO80E, INSR, INTS11, INTS14, IPO7, IRF3, IRF6, ISOC2, ITGA6, ITGB3BP, ITGB4, ITPRIPL1, ITSN1, ITSN2, IVNS1ABP, KANSL3, KAT7, KBTBD3, KCTD17, KCTD20, KDM4B, KIAA0586, KIAA1191, KIF9, KIFC3, KLF8, KLHL13, KLHL20, KLHL8, KMT5A, KMT5C, KRT7, KXD1, LAMA5, LAMP1, LARP4B, LAS1L, LAT2, LETM2, LETMD1, LIAS, LIN52, LIN9, LLGL2, LMBR1, LPCAT1, LRCH3, LRRC14, LRRC20, LRRC40, LRRC8B, LRRC8E, LRRFIP2, LRSAM1, LTAP1, LTBR, LUC7L3, MACC1, MAGEA10, MAGEA2B, MAMDC4, MANBA, MANBAL, MANEAL, MAP3K10, MAP3K3, MAPK1IP1L, MAPK9, MAPKAP1, MARCHF7, MARK2, MAVS, MB, MBNL1, MBOAT7, MCM9, MCRS1, MCTP2, MCUR1, MDFI, MDFIC, MED17, MED31, MELK, METTL1, METTL5, MFF, MFSD12, MFSD8, MGAT5, MIB2, MICOS10, MIMS1, MINDY1, MINDY2, MIOS, MIPOL1, MIS18BP1, MKRN2, MLXIP, MMP17, MOGS, MOK, MON2, MORC4, MOV10, MPHOSPH9, MROH6, MRPS25, MRPS28, MSH5, MSL1, MSMO1, MSR1, MTCH2, MTCP1, MTHFD2L, MTMR10, MTMR6, MTRF1, MTSS2, MVK, MYD88, MYEOV, MYL6, MYO1B, N4BP2L2, NAA16, NAA25, NADK, NAGK, NAP1L1, NAPA, NBPF12, NBPF8, NBR1, NDUFAF6, NEDD4L, NEDD8, NEK1, NEK6, NEK7, NFE2L1, NFIB, NFXL1, NID1, NIN, NIPA1, NLE1, NLRP1, NME7, NMRAL1, NOD1, NOL8, NOMO2, NPHP4, NPIPB5, NPRL3, NQO1, NQO2, NR2C1, NRG4, NSD2, NSL1, NSMCE2, NSRP1, NSUN4, NUBP1, NUCB2, NUDT16L1, NUF2, NUFIP1, NUP62, OBSCN, ODF2, OSBPL2, OSBPL6, OSBPL8, OSBPL9, OSER1, OSTF1, PACRGL, PAM, PAN2, PAQR3, PARG, PAX6, PBRM1, PC, PCBP2, PCDHGC3, PCK2, PCM1, PCNT, PCYT2, PDLIM1, PDPR, PEAR1, PECR, PELI3, PET100, PEX3, PGAP2, PGAP3, PGS1, PHC3, PHLDB1, PHPT1, PICALM, PIF1, PIK3C2A, PIK3C2G, PIK3CB, PIP5K1A, PISD, PITPNM2, PKD1, PKD1L1, PKP4, PLAG1, PLBD2, PLEC, PLEK2, PLEKHA7, PLEKHM1, PLEKHM2, PLEKHN1, PMAIP1, PMPCB, PNISR, PNPT1, POLK, POLL, POLR2E, PPFIBP1, PPIA, PPIE, PPP1R12A, PPP1R13B, PPP1R21, PPP3CB, PPP6R3, PRC1, PRKAB1, PRKAR2A, PRMT7, PRMT9, PRORP, PRPSAP2, PRR14L, PRR3, PSMA6, PSMB3, PSME3IP1, PSTPIP2, PTK2, PTPN12, PTPN3, PTPRF, PTPRR, PTPRS, PTS, PUM2, PUS1, PXN, PYROXD2, QDPR, QSOX2, R3HCC1L, R3HDM1, R3HDM2, R3HDM4, RAB11FIP3, RAB28, RAB9A, RABEP2, RABEPK, RABGAP1L, RABL3, RAD51D, RALY, RANBP17, RANGAP1, RARG, RARS2, RBIS, RBM14-RBM4, RBM25, RBM26, RBM39, RBM4, RELL2, REPIN1, RFC5, RGS12, RHOT2, RNF121, RNF170, RNF185, RNF217, RNPEPL1, RO60, ROBO3, RPAIN, RPS19, RPS2, RPS6KL1, RPS9, RPUSD3, RTCA, RTN2, RTN4, RUBCN, RUMY3, RUNX1, SAC3D1, SAMD4B, SANBR, SAT1, SCAF11, SCAMP3, SCLY, SCMH1, SCNN1A, SEC11A, SEC13, SECISBP2, SELENON, SENP6, SETX, SF3B1, SFMBT1, SGO1, SGPL1, SGSH, SGSM2, SH2B1, SH3BP1, SH3BP5L, SH3D19, SH3YL1, SHF, SHMT1, SHMT2, SHOC2, SIRT2, SLC12A9, SLC16A5, SLC22A15, SLC25A19, SLC25A23, SLC25A29, SLC29A1, SLC29A3, SLC35F5, SLC35F6, SLC38A6, SLC38A9, SLC39A4, SLC39A9, SLC3A2, SLC44A3, SLC50A1, SLC66A2, SLC6A9, SLC71A2, SLC7A6, SLC8B1, SLC9A8, SLFN12, SLX4IP, SMC2, SMC5, SMIM7, SMYD3, SNAPIN, SNF8, SNRNP70, SNUPN, SNX14, SNX25, SORBS1, SP140L, SPAG1, SPDL1, SPINDOC, SPNS1, SPOP, SPRED2, SRCAP, SREBF1, SREBF2, SRP9, SRRM1, SRRM2, SRSF3, SRSF7, SS18L1, ST14, ST3GAL3, ST6GALNAC1, ST6GALNAC4, ST7, STAG2, STAMBP, STAP2, STARD3NL, STAT6, STK40, SURF2, SUSD1, SUV39H2, SWAP70, SYCP2L, SYNCRIP, SYNE1, SYTL3, SZT2, TACC2, TADA2A, TAF1C, TAF2, TANGO2, TARBP2, TASOR2, TATDN1, TBC1D5, TCF3, TCF7L2, TCOF1, TCTN1, TDP1, TEAD4, TEX2, TEX261, TFDP1, TFDP2, TFEC, TIAL1, TIMM17B, TIMM8B, TIMM9, TIRAP, TLK2, TM2D1, TM4SF19, TM7SF3, TMC4, TMC6, TMCO6, TMEM131, TMEM139, TMEM144, TMEM14B, TMEM14C, TMEM18, TMEM198, TMEM214, TMEM218, TMEM267, TMEM39A, TMEM44, TMEM50A, TMEM94, TMTC4, TNFRSF12A, TNK2, TOLLIP, TOP6BL, TP53I3, TRA2A, TRA2B, TRAF3IP2, TRAF4, TRAM2, TRIM16, TRIM3, TRIM37, TRIM5, TRMT1, TRMT11, TRMU, TROAP, TRPS1, TSC2, TSG101, TSPAN9, TSPO, TSTD2, TTC13, TTC23, TTC7A, TTC9C, TTPAL, TUBE1, TUFT1, TULP4, TXNL4A, TYW3, U2AF1L4, UBA2, UBA52, UBAP1, UBE2C, UBE3A, UBE3C, UBP1, UBXN2A, UBXN2B, UEVLD, UFD1, UFM1, UHRF2, UMPS, UPF3B, UPK2, USP25, USP28, USP43, USP47, VARS1, VCPKMT, VEZT, VIPAS39, VPS13B, VPS53, VTI1B, WARS1, WBP1, WDR1, WDR18, WDR27, WDR43, WDR6, WDR77, WDR90, WNT5B, WWP2, XPO1, XPO4, XRCC2, YIF1A, YIPF6, YME1L1, YWHAB, ZBTB14, ZBTB21, ZC3H11A, ZC3H7A, ZDHHC7, ZFAND1, ZFHX3, ZFP69B, ZGRF1, ZMIZ1, ZMIZ2, ZMYND11, ZNF134, ZNF148, ZNF17, ZNF213, ZNF30, ZNF33B, ZNF343, ZNF445, ZNF446, ZNF468, ZNF496, ZNF528, ZNF530, ZNF559-ZNF177, ZNF611, ZNF618, ZNF621, ZNF638, ZNF639, ZNF664, ZNF75A, ZNF821, ZNF91, ZNF92, ZNG1F, ZSCAN25, ZSCAN32
Column: can-25-4971_table_s12_suppst12.xlsx-H1806NT-SE_MATS_JC-geneSymbol

Genes (394): ABCA2, ABCA7, ABCD4, ABHD11, ABLIM1, ACAD8, ACADVL, ACY1, ADAMTS7, ADAMTSL5, ADD1, AFDN, AHDC1, AIRIM, AKAP10, ALDH1L2, ALDH7A1, ALKBH8, ALOX12, ALPK1, AMZ2, ANKRD13A, ANKS3, AP4E1, AP5Z1, APPL2, ARAP3, ARFGAP2, ARHGAP5, ARHGEF10, ARID1A, ARL16, ARL6IP4, ARTN, ATG16L2, ATP11A, ATXN2L, AUP1, AURKB, B4GALT3, BAG6, BRD4, BTBD10, BTN2A2, C1orf159, C5orf22, CACNB3, CAMTA2, CARS2, CASP8, CBARP, CCDC150, CCDC68, CCNL2, CDCA3, CDK11A, CDK5RAP2, CENPK, CEP192, CFAP119, CHD4, CHERP, CHFR, CHTOP, CIB1, CIRBP, CLCC1, CLCN2, CLINT1, CLK3, CLK4, CNOT3, COPS3, CORO7-PAM16, CSAG1, CTBP2, CWF19L1, DDIT3, DDX11, DEPDC5, DNAH5, DNAJC10, DNAJC17, DRAP1, DTX2, DTX3, E2F3, EDF1, EEF1D, EIF2AK2, EIF3B, EIF4G1, EIF5, ELAC1, ELAPOR1, ELAVL2, EMC9, EMSY, ENTREP3, ENY2, EPG5, EPHA1, EPS8L2, ERFE, ERGIC3, ERI2, ERVK3-1, ESYT1, ETNK2, EXOC7, EYA4, FAAP24, FADS3, FAM111A, FAM234A, FCF1, FCHO1, FIRRM, FN1, FOSL1, FOXP1, FRYL, FZD6, GABPB1, GAK, GARIN5A, GFUS, GK5, GLYR1, GMEB1, GOLGA7, GPAA1, GSS, HARS2, HDAC9, HGS, HIPK2, HM13, HMG20B, HNRNPC, ICE2, IL17RC, ILK, IMMT, INO80B, INTS11, IP6K2, ISYNA1, ITFG2, ITGB1BP1, KIF20B, KIF7, KLC2, KMT2A, KRT7, KYAT1, LRRC45, LRRK1, LSM7, LTBR, LY6E, MAGEA6, MAN2A2, MAN2C1, MANEAL, MAP7D1, MARVELD2, MBD6, MEF2D, MEIS2, METTL15, METTL17, MFSD11, MGRN1, MIB2, MIF4GD, MIGA2, MKNK2, MLX, MOB1A, MORF4L2, MPDU1, MPHOSPH9, MPPE1, MRPS2, MSH5, MSL3, MTFP1, MTG1, MUS81, MX1, NABP1, NACA, NAP1L4, NAPRT, NCKIPSD, NEMP2, NIF3L1, NOP16, NOSIP, NPC1, NR1H3, NSMCE2, NT5DC2, NTHL1, NUDT5, NXF1, OPTN, PABPC1L, PAM16, PCM1, PCNX1, PCNX4, PDLIM7, PEX5, PFDN5, PFN2, PGM3, PHB2, PHC1, PHC3, PHF10, PHYKPL, PIGQ, PILRB, PITRM1, PLAGL1, PLEKHA7, PLEKHG2, PLEKHH3, PLEKHM2, PLK4, PMM1, POLD1, POLD2, POLE, POLG, PON2, POP4, PORCN, PPAT, PPOX, PPP1R21, PPP1R9B, PRKCSH, PROSER3, PRR13, PSD4, PSMA3, PSMD13, PSME2, PTOV1, PUSL1, PXN, QARS1, QKI, RAB34, RAB3IP, RACGAP1, RAD23A, RANBP10, RBM39, RCCD1, REX1BD, REXO1, RFTN1, RHBDF1, RHOT2, RNF111, RNF32, RNF8, ROBO1, RPAIN, RPL22L1, RPLP0, RPS24, RSRC2, RTEL1, RUSC1, RUVBL2, SART3, SDAD1, SECISBP2, SF1, SF3B2, SHKBP1, SHMT2, SLC25A10, SLC25A13, SLC25A39, SLC25A43, SLC26A11, SLC29A4, SLC2A11, SLC52A2, SLC67A2, SLFN11, SLTM, SMARCA4, SMC2, SMC4, SMPD1, SMTN, SMYD2, SNRPB, SNRPN, SNX5, SPAG5, SRA1, SSR4, ST6GALNAC4, STAP2, STEAP1B, STK4, STK40, STOML1, STRADA, SUGP1, SUPT20H, TAF1A, TAF1D, TALDO1, TARDBP, TBC1D16, TBC1D2, TCF12, TCF7, TECR, TEDC1, TELO2, THOC1, THOC2, TICRR, TJAP1, TKT, TM7SF3, TMEM131L, TMEM134, TMEM184A, TMEM184B, TMEM218, TMEM259, TMEM268, TMEM39A, TMEM41B, TNPO1, TOE1, TPM2, TRAF7, TRIM41, TRIM8, TRIP12, TRIQK, TSC2, TSLIG1, TTC31, TTLL3, TUBGCP5, TUBGCP6, TYRO3, UNC50, USF2, USP34, USP48, VARS2, VAV1, VPS28, WDR27, WDR45B, WDR54, WSB1, XRN1, ZBTB35, ZC3H12A, ZC3H13, ZFAND6, ZFP90, ZFYVE27, ZNF185, ZNF232, ZNF302, ZNF354B, ZNF446, ZNF496, ZNF544, ZNF559, ZNF584, ZNF618, ZNF655, ZNF7, ZNF700, ZNG1A, ZSCAN5A, ZWINT
Column: can-25-4971_table_s13_suppst13.xlsx-H1806sgPSAT1-A3SS_MATS_JC-GeneID

Genes (394): ABCA2, ABCA7, ABCD4, ABHD11, ABLIM1, ACAD8, ACADVL, ACY1, ADAMTS7, ADAMTSL5, ADD1, AFDN, AHDC1, AIRIM, AKAP10, ALDH1L2, ALDH7A1, ALKBH8, ALOX12, ALPK1, AMZ2, ANKRD13A, ANKS3, AP4E1, AP5Z1, APPL2, ARAP3, ARFGAP2, ARHGAP5, ARHGEF10, ARID1A, ARL16, ARL6IP4, ARTN, ATG16L2, ATP11A, ATXN2L, AUP1, AURKB, B4GALT3, BAG6, BRD4, BTBD10, BTN2A2, C1orf159, C5orf22, CACNB3, CAMTA2, CARS2, CASP8, CBARP, CCDC150, CCDC68, CCNL2, CDCA3, CDK11A, CDK5RAP2, CENPK, CEP192, CFAP119, CHD4, CHERP, CHFR, CHTOP, CIB1, CIRBP, CLCC1, CLCN2, CLINT1, CLK3, CLK4, CNOT3, COPS3, CORO7-PAM16, CSAG1, CTBP2, CWF19L1, DDIT3, DDX11, DEPDC5, DNAH5, DNAJC10, DNAJC17, DRAP1, DTX2, DTX3, E2F3, EDF1, EEF1D, EIF2AK2, EIF3B, EIF4G1, EIF5, ELAC1, ELAPOR1, ELAVL2, EMC9, EMSY, ENTREP3, ENY2, EPG5, EPHA1, EPS8L2, ERFE, ERGIC3, ERI2, ERVK3-1, ESYT1, ETNK2, EXOC7, EYA4, FAAP24, FADS3, FAM111A, FAM234A, FCF1, FCHO1, FIRRM, FN1, FOSL1, FOXP1, FRYL, FZD6, GABPB1, GAK, GARIN5A, GFUS, GK5, GLYR1, GMEB1, GOLGA7, GPAA1, GSS, HARS2, HDAC9, HGS, HIPK2, HM13, HMG20B, HNRNPC, ICE2, IL17RC, ILK, IMMT, INO80B, INTS11, IP6K2, ISYNA1, ITFG2, ITGB1BP1, KIF20B, KIF7, KLC2, KMT2A, KRT7, KYAT1, LRRC45, LRRK1, LSM7, LTBR, LY6E, MAGEA6, MAN2A2, MAN2C1, MANEAL, MAP7D1, MARVELD2, MBD6, MEF2D, MEIS2, METTL15, METTL17, MFSD11, MGRN1, MIB2, MIF4GD, MIGA2, MKNK2, MLX, MOB1A, MORF4L2, MPDU1, MPHOSPH9, MPPE1, MRPS2, MSH5, MSL3, MTFP1, MTG1, MUS81, MX1, NABP1, NACA, NAP1L4, NAPRT, NCKIPSD, NEMP2, NIF3L1, NOP16, NOSIP, NPC1, NR1H3, NSMCE2, NT5DC2, NTHL1, NUDT5, NXF1, OPTN, PABPC1L, PAM16, PCM1, PCNX1, PCNX4, PDLIM7, PEX5, PFDN5, PFN2, PGM3, PHB2, PHC1, PHC3, PHF10, PHYKPL, PIGQ, PILRB, PITRM1, PLAGL1, PLEKHA7, PLEKHG2, PLEKHH3, PLEKHM2, PLK4, PMM1, POLD1, POLD2, POLE, POLG, POLR2J3, PON2, POP4, PORCN, PPAT, PPOX, PPP1R21, PPP1R9B, PRKCSH, PROSER3, PRR13, PSD4, PSMA3, PSMD13, PSME2, PTOV1, PUSL1, PXN, QKI, RAB34, RAB3IP, RACGAP1, RAD23A, RANBP10, RBM39, RCCD1, REX1BD, REXO1, RFTN1, RHBDF1, RHOT2, RNF111, RNF32, RNF8, ROBO1, RPAIN, RPL22L1, RPLP0, RPS24, RSRC2, RTEL1, RUSC1, RUVBL2, SART3, SDAD1, SECISBP2, SF1, SF3B2, SHKBP1, SHMT2, SLC25A10, SLC25A13, SLC25A39, SLC25A43, SLC26A11, SLC29A4, SLC2A11, SLC52A2, SLC67A2, SLFN11, SLTM, SMARCA4, SMC2, SMC4, SMPD1, SMTN, SMYD2, SNRPB, SNRPN, SNX5, SPAG5, SRA1, SSR4, ST6GALNAC4, STAP2, STEAP1B, STK4, STK40, STOML1, STRADA, SUGP1, SUPT20H, TAF1A, TAF1D, TALDO1, TARDBP, TBC1D16, TBC1D2, TCF12, TCF7, TECR, TEDC1, TELO2, THOC1, THOC2, TICRR, TJAP1, TKT, TM7SF3, TMEM131L, TMEM134, TMEM184A, TMEM184B, TMEM218, TMEM259, TMEM268, TMEM39A, TMEM41B, TNPO1, TOE1, TPM2, TRAF7, TRIM41, TRIM8, TRIP12, TRIQK, TSC2, TSLIG1, TTC31, TTLL3, TUBGCP5, TUBGCP6, TYRO3, UNC50, USF2, USP34, USP48, VARS2, VAV1, VPS28, WDR27, WDR45B, WDR54, WSB1, XRN1, ZBTB35, ZC3H12A, ZC3H13, ZFAND6, ZFP90, ZFYVE27, ZNF185, ZNF232, ZNF302, ZNF354B, ZNF446, ZNF496, ZNF544, ZNF559, ZNF584, ZNF618, ZNF655, ZNF7, ZNF700, ZNG1A, ZSCAN5A, ZWINT
Column: can-25-4971_table_s13_suppst13.xlsx-H1806sgPSAT1-A3SS_MATS_JC-geneSymbol

Genes (354): ABCD4, ABHD11, ACAA2, ACOX1, ACSF3, ACTR6, ADPRM, AFG2B, AKAP8L, ALG3, ALMS1, AMDHD2, ANKRD42, ANXA2, AP1G2, APRT, ARIH2, ASCC2, ASIC1, ASPSCR1, ATG4C, ATP5MC1, ATXN2L, AUP1, AURKB, BBS1, BCL2L1, BCL2L12, BICD1, BLVRB, BRCA1, BSCL2, BUD23, BZW2, C6orf136, CAPN10, CARD8, CASK, CASP8, CCDC120, CCDC24, CCDC88A, CCNDBP1, CD151, CDK10, CDK7, CDKN1C, CDKN2AIP, CENATAC, CENPW, CENPX, CEP164, CEP95, CERS5, CFL2, CHID1, CIC, CLASRP, CLEC16A, CLIP4, CLK3, CLK4, CLN3, CLN6, CLPTM1L, CNOT1, CPNE1, CSAG3, CTNND1, CTSL, CYREN, DAG1, DBNDD2, DDX56, DECR2, DHRS2, DNA2, DNHD1, DPAGT1, DPH1, DPY30, DRC9, DRG2, DSN1, DUS3L, DUS4L, DVL1, ECT2, EEF1D, EMC4, EOGT, EPS15L1, EXOC3, EXOSC1, FAABTP, FAM91A1, FBXL6, FBXW2, FBXW5, FGFR1, FGFR4, FIGNL1, FKBP10, FKRP, FNTA, FXYD5, FZR1, GALE, GALT, GET1, GMFB, GMPPA, GOLGA1, GON4L, GRK2, HARS1, HDAC9, HDLBP, HECTD1, HIPK1, HM13, HMGA1, HNRNPH3, HSD17B7, HSF1, HSPD1, HUS1, HYOU1, IFI6, IFT140, ILKAP, INTS11, IP6K2, ITFG2, ITGA3, ITPA, ITSN1, JADE2, KIF21A, KLHL36, LETMD1, LIAS, LIN54, LTBP4, LZTR1, MAGEA10, MAP3K9, MAP4K4, MAPK8IP3, MCRIP2, MDM2, METTL26, METTL4, MFSD11, MGAT4B, MICAL2, MIGA2, MINK1, MLX, MPI, MPRIP, MRPL43, MRPL55, MRPS11, MRRF, MTF2, N4BP2L2, NAA38, NCOR2, NDUFS8, NELFCD, NELFE, NFKBIL1, NIT2, NLRC5, NME4, NOC2L, NOL3, NOP56, NPIPA1, NPIPB5, NRM, NT5C2, NTMT1, NUBP2, NUCB2, NUDT16L1, ODF2, OGFOD1, OS9, P4HA2, PABPC4, PACRGL, PANK2, PAQR6, PARD3, PARP10, PARP6, PARP9, PASK, PAXBP1, PCNX4, PDLIM2, PEX5, PGAP2, PHPT1, PIDD1, PIGG, PIH1D1, PLD3, PLEKHB2, PLEKHH3, PLK3, PLSCR3, POLD3, POLL, POLR2F, POPDC3, POT1, PPP1R37, PPP1R7, PPP6R3, PRKCSH, PRMT5, PRP4K, PSMA4, PSMC3IP, PSMC6, PTBP3, PTK2, PTPN4, PUM1, PYROXD2, RAB17, RAB3IP, RABGAP1L, RABGGTB, RACK1, RAD51AP1, RAD52, RBM3, RDH11, RELL2, REPS1, ROBO3, RPL10A, RPL12, RPL13A, RPL30, RPL35A, RPL7A, RPLP0, RPS12, RPS15A, RWDD2B, SAMD12, SAT2, SCAPER, SEPTIN2, SERHL2, SETD2, SFSWAP, SH2D5, SH3RF2, SIGMAR1, SKIL, SLC12A4, SLC12A7, SLC39A13, SLC9A6, SLTM, SMARCAL1, SMARCC2, SMC4, SMG7, SNX11, SPG7, SPINT1, SREBF1, SSR3, ST3GAL4, ST7, STAT6, STK16, STK40, SUN2, SURF2, TAF1D, TAFAZZIN, TANGO2, TARDBP, TATDN1, TBC1D8, TCEAL3, THRB, TINAGL1, TLE1, TLE2, TMEM126A, TMEM134, TMEM258, TMEM79, TPRKB, TRA2A, TRAF4, TRAPPC6A, TRAPPC6B, TRMT2B, TRPM4, TRRAP, TSC2, TSG101, TSLIG1, TSPAN4, TTC1, TTC31, TTLL4, TUBGCP4, TVP23C, U2AF1L4, UBAP2L, UBE2J2, UBE2N, UBE2T, UFD1, UNC45A, USB1, USP32, USP43, USP48, VAMP7, VCF2, VEGFA, WBP1, WDR90, WDR91, WIPF2, WTAP, XPOT, ZC3H11A, ZC3H14, ZC3HAV1, ZFAND1, ZNF101, ZNF227, ZNF266, ZNF418, ZNF544, ZNF652, ZNF692, ZNF7, ZNF707, ZSCAN26, ZZEF1
Column: can-25-4971_table_s13_suppst13.xlsx-H1806sgPSAT1-A5SS_MATS_JC-GeneID

Genes (353): ABCD4, ABHD11, ACAA2, ACOX1, ACSF3, ACTR6, ADPRM, AFG2B, AKAP8L, ALG3, ALMS1, AMDHD2, ANKRD42, ANXA2, AP1G2, APRT, ARIH2, ASCC2, ASIC1, ASPSCR1, ATG4C, ATP5MC1, ATXN2L, AUP1, AURKB, BBS1, BCL2L1, BCL2L12, BICD1, BLVRB, BRCA1, BSCL2, BUD23, BZW2, C6orf136, CAPN10, CARD8, CASK, CASP8, CCDC120, CCDC24, CCDC88A, CCNDBP1, CD151, CDK10, CDK7, CDKN1C, CDKN2AIP, CENATAC, CENPW, CENPX, CEP164, CEP95, CERS5, CFL2, CHID1, CIC, CLASRP, CLEC16A, CLIP4, CLK3, CLK4, CLN3, CLN6, CLPTM1L, CNOT1, CPNE1, CSAG3, CTNND1, CTSL, CYREN, DAG1, DBNDD2, DDX56, DECR2, DHRS2, DNA2, DNHD1, DPAGT1, DPH1, DPY30, DRC9, DRG2, DSN1, DUS3L, DUS4L, DVL1, ECT2, EEF1D, EMC4, EOGT, EPS15L1, EXOC3, EXOSC1, FAABTP, FAM91A1, FBXL6, FBXW2, FBXW5, FGFR1, FGFR4, FIGNL1, FKBP10, FKRP, FNTA, FXYD5, FZR1, GALE, GALT, GET1, GMFB, GMPPA, GOLGA1, GON4L, GRK2, HARS1, HDAC9, HDLBP, HECTD1, HIPK1, HM13, HMGA1, HNRNPH3, HSD17B7, HSF1, HSPD1, HUS1, HYOU1, IFI6, IFT140, ILKAP, INTS11, IP6K2, ITFG2, ITGA3, ITPA, ITSN1, JADE2, KIF21A, KLHL36, LETMD1, LIAS, LIN54, LTBP4, LZTR1, MAGEA10, MAP3K9, MAP4K4, MAPK8IP3, MCRIP2, MDM2, METTL26, METTL4, MFSD11, MGAT4B, MICAL2, MIGA2, MINK1, MLX, MPI, MPRIP, MRPL43, MRPL55, MRPS11, MRRF, MTF2, N4BP2L2, NAA38, NCOR2, NDUFS8, NELFCD, NELFE, NFKBIL1, NIT2, NLRC5, NME4, NOC2L, NOL3, NOP56, NPIPA1, NPIPB5, NRM, NT5C2, NTMT1, NUBP2, NUCB2, NUDT16L1, ODF2, OGFOD1, OS9, P4HA2, PABPC4, PACRGL, PANK2, PAQR6, PARD3, PARP10, PARP6, PARP9, PASK, PAXBP1, PCNX4, PDLIM2, PEX5, PGAP2, PHPT1, PIDD1, PIGG, PIH1D1, PLD3, PLEKHB2, PLEKHH3, PLK3, PLSCR3, POLD3, POLL, POLR2F, POPDC3, POT1, PPP1R37, PPP1R7, PPP6R3, PRKCSH, PRMT5, PRP4K, PSMA4, PSMC3IP, PSMC6, PTBP3, PTK2, PTPN4, PUM1, PYROXD2, RAB17, RAB3IP, RABGAP1L, RABGGTB, RACK1, RAD51AP1, RAD52, RBM3, RDH11, RELL2, REPS1, ROBO3, RPL10A, RPL12, RPL13A, RPL30, RPL35A, RPL7A, RPLP0, RPS12, RPS15A, RWDD2B, SAMD12, SAT2, SCAPER, SERHL2, SETD2, SFSWAP, SH2D5, SH3RF2, SIGMAR1, SKIL, SLC12A4, SLC12A7, SLC39A13, SLC9A6, SLTM, SMARCAL1, SMARCC2, SMC4, SMG7, SNX11, SPG7, SPINT1, SREBF1, SSR3, ST3GAL4, ST7, STAT6, STK16, STK40, SUN2, SURF2, TAF1D, TANGO2, TARDBP, TATDN1, TBC1D7, TBC1D8, TCEAL3, THRB, TINAGL1, TLE1, TLE2, TMEM126A, TMEM134, TMEM258, TMEM79, TPRKB, TRA2A, TRAF4, TRAPPC6A, TRAPPC6B, TRMT2B, TRPM4, TRRAP, TSC2, TSG101, TSLIG1, TSPAN4, TTC1, TTC31, TTLL4, TUBGCP4, TVP23C, U2AF1L4, UBAP2L, UBE2J2, UBE2N, UBE2T, UFD1, UNC45A, USB1, USP32, USP43, USP48, VAMP7, VCF2, VEGFA, WBP1, WDR90, WDR91, WIPF2, WTAP, XPOT, ZC3H11A, ZC3H14, ZC3HAV1, ZFAND1, ZNF101, ZNF227, ZNF266, ZNF418, ZNF544, ZNF652, ZNF692, ZNF7, ZNF707, ZSCAN26, ZZEF1
Column: can-25-4971_table_s13_suppst13.xlsx-H1806sgPSAT1-A5SS_MATS_JC-geneSymbol

Genes (225): AASDH, ABI1, ACTR6, ADAM15, AKR1A1, ALG6, ALKBH6, ANAPC1, ANKRD26, ANKRD29, ANXA2, ARIH2, ARMC2, ARV1, ASAP1, ASCC2, ASH1L, ATF7IP2, ATP11A, BCL2L11, BCS1L, BIN1, BRCA1, BZW2, CACNB3, CALU, CAPRIN2, CARD8, CCHCR1, CD44, CDK11B, CENPO, CEP43, CEP70, CHFR, CHTF18, CIB1, CNTNAP3B, COPS4, CRCP, CRPPA, CYRIB, DAG1, DAZAP1, DCLRE1C, DECR2, DENND10, DERL2, DGUOK, DLG1, DMKN, DNM1L, DPM1, DVL1, EEF2KMT, EFHC1, EI24, EIF4A2, ELMO3, ENDOV, ENOSF1, EPB41, ERI3, EXOSC9, FAM135A, FAM169A, FAM178B, FBXW4, FCHSD1, FGFR1, FOXM1, FRMD5, G2E3, GABPA, GOLGA8A, GTF2I, HDAC10, HMGA1, HMGN1, HNRNPA1, HNRNPC, HNRNPM, HPS1, IARS1, IKBKG, INPP1, KAZALD1, KCTD20, KIAA1671, KIF23, KIF24, KIFC3, KTN1, LDLR, LIAS, LIN54, LINS1, LSM14B, LTAP1, MACROH2A1, MARCHF6, MEF2A, METTL26, MLLT10, MPV17, MRPL48, MTCH2, MTHFD1L, MUC1, MYG1, N4BP2L2, NBN, NEURL1B, NFE2L1, NKTR, NLRP1, NMRK1, NOTCH2NLA, NPIPA1, NPRL3, NUP43, OGG1, OPA1, PACRGL, PADI3, PARPBP, PDE9A, PDPK1, PER2, PFDN5, PGAP2, PGAP3, PHACTR4, PHF1, PHGDH, PIGF, PIGN, PIGP, PIGQ, PIH1D1, PILRB, PIP4K2B, PITPNB, PITPNM2, PLAC8, PLAGL1, PLEKHB2, PMM2, PNKP, POLR2G, POLR3B, POMT2, PPIL3, PRMT5, PRUNE1, PTGR1, PYCR1, QKI, RAB6A, RANBP10, REX1BD, RGS11, RGS7, RNF14, RNF145, RPAIN, RPL21, SARNP, SBF2, SEC31A, SEPTIN10, SERGEF, SF1, SGO1, SLC16A5, SLC25A36, SLC25A39, SLC29A2, SLMAP, SMUG1, SNX6, SNX7, SOAT1, SPIDR, SPINT1, SPP1, ST7, ST7L, STK3, STRN3, TANGO2, TARDBP, TASOR2, TBCD, TCF3, TCOF1, TFDP1, TMEM14B, TMEM164, TMEM259, TMEM268, TMEM50A, TMEM52B, TMEM87A, TMEM94, TOP6BL, TPD52L2, TRA2A, TTC7A, TXNRD1, U2AF1, UBAP2, UBE2C, UBE2E1, UBE2J2, UEVLD, UNKL, USP15, WASHC2A, WDR62, XRRA1, ZC3H14, ZMYM5, ZNG1E, ZNG1F
Column: can-25-4971_table_s13_suppst13.xlsx-H1806sgPSAT1-MXE_MATS_JC-GeneID

Paper: PMC13669733 (part 8 of 16)
